Paper: PMC8990717
Source: Rummagene, which extracts columns of genes from supplementary tables. Genes are given as human symbols even where the study used another organism, and not in the table's order.

Column: CAS-113-1535-s003.xlsx-Table_S1-Unnamed_4
Caption: detected and validated by amplicon deep sequencing (median: 18 per sample; range: 17‐19) (Table **S1**)  Table S1‐S2  Click here for additional data file
Genes (30): TG, TYR, OR2T27, BLTP2, CEP135, SSTR1, FBN2, CARMIL3, LYSMD3, GTPBP1, PGPEP1, VAV3, SOX17, SUPT5H, FBXO11, TTN, RAB11FIP5, P2RY8, PACS2, L3MBTL2, PSG1, VPS26A, DNAH6, EBLN1, H3C3, KIAA1217, LRTM3, FBLN5, SURF2, FGFR1

Column: CAS-113-1535-s003.xlsx-Table_S2-Unnamed_1
Caption: detected and validated by amplicon deep sequencing (median: 18 per sample; range: 17‐19) (Table **S1**)  Table S1‐S2  Click here for additional data file
Genes (524): PPP2R2B, PARD3B, FRMD4A, LONRF2, LPL, SIK2, ZFP36L1, MIDN, STAT3, PTPRN, SMC6, CDH19, ASAP2, SLC2A3, KNL1, NR4A3, BCHE, DUSP2, KCNMB2, ASIC2, PENK, FRMD6, NXPH1, TENT5A, RGS3, SOX6, PLP1, EIF4A3, GRM7, GRIK3, GFRA1, VAT1L, SEMA3C, LRMDA, COL23A1, KIF18B, CACNB2, SPRED1, RAMP1, HS6ST3, KCNQ1, NAALADL2, LRP6, MIS18BP1, WWTR1, CNTN3, IL7, GRK5, BCL2L14, KIF14, FHDC1, FGF13, RBMS1, GTSE1, SLC6A2, PTPRZ1, GPR139, KIF21A, CTDSPL, TGFBR3, BTAF1, TNS3, OPCML, TCERG1L, ROBO1, ADGRG6, NKAIN3, CDH6, MEGF10, HMCN1, PRC1, LAMA2, KIRREL3, CHGA, FOSL2, SLC18A2, GPM6B, PAM, ADGRV1, CHST9, NOTCH2, RALGAPA1, ARHGAP31, APOLD1, DCC, SASH1, COL25A1, KCND3, LUZP2, SPRY4, SLC7A5, MXD3, PLCE1, NUF2, ROBO2, RGS7, FOS, GPC6, HBA2, LPP, GRK3, DEPDC1B, BRIP1, TENM4, EFR3B, EPHA5, PLXNC1, HAND2, CNTN5, CIMIP2B, EYA4, ARHGAP11B, SNCA, FHIP1A, AFF1, CHST8, NRXN1, ZNF536, VEGFA, CCBE1, GEM, GLI3, CYB561, LMO3, HYCC1, ASPM, HTR1E, KCNJ6, EGFLAM, SH3RF3, HSP90AA1, KIAA1755, CIP2A, PRDM16, TMC2, NUDT4, COL1A2, ESYT2, DOCK4, TNIK, ADARB1, CACNA2D1, SYNPO2, UACA, TIPARP, RAD51B, CDK14, RPL13A, SIDT1, CYP11B1, COL4A1, MTCL1, ECEL1, MCF2L, CENPK, BEGAIN, ARHGEF28, ZDBF2, VGLL3, CNTN4, PMP22, LRRTM4, HSPH1, EPHA6, SH3D19, SPOCK3, MAT2A, TRPM3, NARS2, VGF, ANKRD11, PDE4B, CCDC171, PLXNA4, NR4A1, TMEM117, DDC, ERBB4, RFC3, AGTPBP1, ALK, GSN, ANKRD50, ZNF804A, SGIP1, KCNMA1, NALF1, DISC1, HS3ST4, NCAPG, ABCA8, CAMK4, ADAM12, GRID2, BNC2, PATJ, PMEPA1, KIF11, SORCS1, NKAIN2, NFIA, SLC44A5, CTTNBP2, RHOJ, HOMER1, LRTM1, NR4A2, CSMD3, POLQ, YAP1, DNAJC1, SNTB1, INPP4B, FAM135B, TMEM132B, PRKG1, CHL1, MAML2, PTPRJ, TH, CHGB, RALYL, CEMIP2, ZEB2, PLPP1, CNTNAP5, KCNK9, ARC, PAPSS2, POSTN, ANKFN1, SYNE2, DACH2, CDC14B, MGAT4C, DIPK1A, KSR2, PARD3, OLFML2A, NELL2, SAMHD1, SCN7A, PRKCA, CELF2, MMS22L, CENPF, ELL2, XPR1, SLC24A2, COL18A1, FMN1, CSMD1, GRM8, HBG1, CEP128, GALNT17, COL11A1, ARHGAP42, KCNB2, ITGB5, BTBD9, ERBB3, MEF2C, SAMD5, CNTN6, DLGAP1, IL1RAPL1, NDRG1, PTPN14, CENPE, JUND, CYTH3, HS3ST2, CDH9, CDH13, KCNIP4, VAV2, CNTNAP2, DNAJB1, EYA1, SRGAP2, ATP1B3, SLC18A1, KCND2, S100B, DBH, HSPA1A, SHC4, AFG2A, CACNA1C, HBG2, HBA1, HELLS, CTNND2, VWDE, POLR2F, IL1RAPL2, CPLX1, PTPRR, EZH2, SPC25, LSAMP, CUX1, TBX2, HS3ST5, FNDC3A, ADAM23, PACRG, BRINP1, NTM, DTL, SOX10, TMEFF2, FSTL4, BCAR3, STAR, NRG1, SYN3, ZBTB16, PLXNA2, PDE10A, SLC35F3, INSC, SLC2A1, SMC4, BMP7, MAPT, CYP17A1, ELAVL2, ANXA2, STARD13, ZNF385D, PPFIBP1, USP36, APCDD1L, CREM, ALDH1A1, BCL2, RTN1, SORBS2, RFTN2, PRIM2, NUSAP1, GNAS, APOC1, RGCC, EBF1, UTRN, SIPA1L1, CHD7, STK32B, KIF20B, NHS, IL1RAP, GAS7, TANC1, AFAP1L2, SEMA6D, KIAA1217, FIGN, EPB41L2, MAPRE2, HIF3A, DST, LGR4, GINS3, GAB1, LAMA4, MELK, GAREM1, NLGN1, CTNNAL1, EPAS1, FGFR1, KCNMB4, PREX1, CFAP46, DYNC1I1, KCNQ3, AGBL4, MAP3K1, ATAD2, COL5A2, CARTPT, CDC25C, RYR2, GULP1, CPED1, DLK1, XYLT1, PDZRN3, RBFOX1, PKNOX2, EPB41L4B, DOCK1, PLS3, QKI, GNA14, FKBP5, EPS8, EPHA7, ZNF331, FDX1, DAAM2, GREB1L, CCSER1, HMGA2, SAMD11, PDZRN4, ETS1, PNMT, SCG2, DSCAML1, CTNNA3, PRUNE2, MOXD1, ZMAT4, OXR1, MKI67, ARHGAP15, KCNH8, ROR1, PRICKLE2, DPYD, SLC35F1, TGFBR2, PRAG1, ARIH1, ARFGEF3, TMTC2, EML5, CPNE8, FGD4, ITGA4, SHISA9, ARHGEF26, MPZ, SORCS3, PRMT9, NRXN3, TNXB, MARCKS, ADAMTSL1, PLAT, FAM163A, PRIMA1, ST6GALNAC3, OLFM3, MEST, ITGA1, SFMBT2, TMEM132C, MYO10, RRM2, ZNF804B, ADAM22, WIPF1, NCALD, EDNRB, DUSP4, TOP2A, GCH1, NPAS3, SCLT1, KHDRBS3, PRKD1, CENPP, ID3, NELL1, KIF13B, DIAPH3, MT2A, PTPN13, SORBS1, TTYH1, SYNPR, HSPA5, AHR, STOX2, PCDH15, TCF7L1, LRRC7, HDAC9, ST18, KIRREL1, CADPS2, GALNTL6, CRISPLD1, CEP112, ST8SIA4, KIF15, TPX2, IGFBP7, GRIN2B, IQSEC3, TBX20, CIT, SIK1, STXBP6, XKR4, LZTS1, COL1A1, CDKN1C, STMN2, KIF4A, NEBL, SOBP, EFNB2, SOX5, COL4A2, FRAS1, PDE7B, ANKRD44, C21orf58, UNC5D, ITPK1, MAP4K4, CUX2, MEIS1, SV2C, RANBP2, VCAN, SIK3, NLGN4X
